Paper: PMC5554930
Gene lists read by software from the paper's tables and supplementary files (Rummagene). Names were converted to human gene symbols, whatever the organism studied; row order is not kept.

Column: main.nxml--Gene_symbol
Caption: of the DEGs involved in these pathways are presented in Table 1, Table 2, **Table 3**  The high-dose treatment-induced fold changes of genes involved in TNF signaling, apoptosis pathways and ceramide metabolism (24 h)I+TNF and apoptosis pathwayATF6BADBAXBCL2BCL2L11CASP3CASP4CYCSCHOP/DDIT3ERN1FASMAP2K4MAP3K1MAP3K14MAPK8NFKB1NFKB2TNFTNFRSF1ATNFSF13BTRAF2TRAF6Ceramide metabolismASAH1ASAH2ASAHL/NAAACERS6SGMS1SGMS2SGPP1SMPD1SMPD2SMPD3SPHK1SPHK2SPTLC1SPTLC2
Genes (34): ASAH1 ASAH2 ATF6 BAD BAX BCL2 BCL2L11 CASP3 CASP4 CERS6 CYCS ERN1 FAS MAP2K4 MAP3K1 MAP3K14 MAPK8 NFKB1 NFKB2 SGMS1 SGMS2 SGPP1 SMPD1 SMPD2 SMPD3 SPHK1 SPHK2 SPTLC1 SPTLC2 TNF TNFRSF1A TNFSF13B TRAF2 TRAF6
